Gene lists read by software from the paper's tables and supplementary files (Rummagene). Names were converted to human gene symbols, whatever the organism studied; row order is not kept.

Genes (183): GNG7, MCM3, COL1A1, POLR1C, YEATS2, ABCC8, ADAR, SF3B3, HPGD, PLOD3, SRFBP1, PANX1, TMSB10, TBCB, NID2, PSMA5, DPT, AURKA, CCDC14, VGLL4, ID3, ILF3, CKMT2, LAPTM4B, TRIM28, CIRBP, CAPN9, CREG1, LIPF, HDC, SMARCA5, PNO1, CCNA2, SULF1, MT1X, PSMA1, SLC5A5, CDK4, SPOCK1, FUT9, COL1A2, PGM2L1, COL3A1, NOLC1, CDC25B, CWH43, GCNT2, ASAH1, PPRC1, GPX3, CCT5, IFI30, CCT7, STK3, GINS1, TSN, TRIP13, EIF2S1, COL15A1, RPP40, PDIA2, RNASE1, TPR, PRKDC, LAMB1, ATP4B, EIF4A3, MAL, CCT6A, MKI67, PEA15, COL4A2, PDGFRB, CALU, VBP1, EXO1, UBP1, TMEM138, FBP2, HRH1, CTHRC1, ACTN1, CCKBR, CPSF6, SPARC, PPT1, SGPL1, ACTL6A, ARPC5, UBE2C, RCN1, LDHA, SNRPB, SLC68A1, DGKD, TTK, ARPC1B, EZH2, LRRC41, BYSL, SOSTDC1, PWP1, NAA10, TMT1A, FAS, CLDN4, CLIC1, KNTC1, RFC4, HEATR1, CCT4, ADRB2, FMNL2, XPO1, ZBTB16, TYMS, COL12A1, MT1E, ANTXR1, S100A10, SLC26A7, CTSB, UMPS, PAICS, TIMP1, SCNN1B, HIF1A, PTDSS1, TEAD4, DIO2, VSIG2, DDIAS, CLDN7, RAB27A, PSMA7, STX12, RAP1GDS1, ADA, ENO1, PLOD1, NSUN2, CDH11, ECT2, PTPN12, TCFL5, LGALS1, RFX5, GCKR, SST, CTSK, SERPINH1, PLA2G7, PLAU, SIDT2, PXMP2, CENPA, PON2, TMEM69, LAP3, PCOLCE, COL4A1, SKAP2, CDKN3, SEPTIN11, ZWILCH, AIMP2, RAB31, MSH2, TRMT1, MFHAS1, CKM, FBL, ALDH3A1, COL18A1, PSMD14, EIF3B, STAT1, PRMT5, THY1, SANBR, CDC123, SYTL1, PSMB7
Column: oncotarget-07-33152-s002.xlsx-p_0_00001-gene_symbol
Caption: cancer eGWAS, we took 184 genes (Bonferroni threshold, P<1.0×10−5) from our eGWAS (Figure 1A, **Table S1**)

Paper: PMC5078082
